Paper: PMC8296687
Gene lists read by software from the paper's tables and supplementary files (Rummagene). Names were converted to human gene symbols, whatever the organism studied; row order is not kept.

Column: 13567_2021_974_MOESM1_ESM.doc-0-Gene_Symbol
Caption: PCR was used in order to study the mRNA expression levels of pro-inflammatory cytokines (IL-**1**)  Additional file 1: Primers used for RT-PCR expression genes
Genes (16): ACTB ADAMTS1 CCL2 CCL24 CXCL2 CXCL8 GAPDH ICAM1 IL10 IL17A IL4 IL6 MMP13 PLAT SELE TIMP1
